Paper: PMC8477535 (part 6 of 25)
Gene lists read by software from the paper's tables and supplementary files (Rummagene). Names were converted to human gene symbols, whatever the organism studied; row order is not kept.

Column: 12943_2021_1419_MOESM10_ESM.xlsx-C2_TC-2-Unnamed_0; 12943_2021_1419_MOESM10_ESM.xlsx-C2_TC-2-Gene
Caption: 6 A, Table 1. T-cell subsets contained generally comparable cell counts in early-stage MF (**9**)  Additional file 10: Table S9
Genes (435): ABHD14B, ACAP2, ACP1, ACTB, ACTG1, ADGRE5, AHNAK, ALDOA, ALOX5AP, ANP32A, ANP32B, ANXA1, ANXA11, ANXA2, ANXA5, AP1M1, APEX1, APP, APRT, AQP3, AREG, ARHGDIB, ARID5B, ARL4A, ARL6IP1, ARPC1B, ATF5, ATP5F1A, ATP5F1B, ATP5F1D, ATP5MF, ATP5MK, B2M, BAIAP3, BIN2, BNIP3L, BRK1, BTG2, BUD23, BUD31, CALR, CAPZB, CAST, CBX3, CCDC107, CCDC85B, CCL5, CCM2, CCND3, CCR7, CCT6A, CCT8, CD247, CD27, CD37, CD3D, CD3E, CD3G, CD47, CD52, CD63, CD69, CD7, CD79A, CD84, CDKN1A, CDKN1B, CIRBP, CKS2, CLEC2B, CNBP, CNOT7, CORO1A, CORO1B, COTL1, CRIP1, CSRNP1, CST3, CSTB, CTLA4, CTSW, CXCL14, CXCR4, CYLD, DAP3, DAZAP2, DDOST, DECR1, DEK, DGKA, DHRS7, DIAPH1, DMKN, DNAJA1, DNPH1, DOK2, DSP, DSTN, DUSP1, DUSP2, DYNLL1, ECH1, EEF1A1, EEF1G, EEF2, EIF3D, EIF3E, EIF3F, EIF3G, EIF3H, EIF3I, EIF3L, EIF4H, ELOB, EML4, ENO1, EPB41, EPHX2, EVI2B, EVL, FABP5, FAM177A1, FAU, FCMR, FKBP5, FOS, FOSB, FTH1, FUS, FXYD5, FYB1, GABARAPL2, GAPDH, GATA3, GCHFR, GIMAP1, GIMAP4, GIMAP7, GIT2, GLG1, GLIPR1, GMFG, GNLY, GOLGA7, GPI, GPSM3, GPX4, GSTK1, GSTP1, GTF2B, GUK1, GYPC, GZMA, H2AZ2, HBP1, HCST, HERPUD1, HLA-A, HLA-B, HLA-C, HLA-DPA1, HLA-DPB1, HLA-DRA, HLA-DRB1, HLA-F, HMOX2, HNRNPA1, HNRNPC, HNRNPK, HSD17B11, HSP90AB1, HSP90B1, HSPA8, ICAM3, ID3, IFI27, IFITM2, IFITM3, IGBP1, IGFL2, IKZF1, IKZF2, IL16, IL2RG, IL32, ILF2, IMPDH2, IRF1, ITGB1, ITM2B, ITPR1, JAK1, JUND, KIR2DL1, KIR2DL3, KIR3DL2, KLF6, KLHL42, KLRB1, KRT1, KRT10, KRT14, KRT16, KRT17, KRT5, KRT6A, KRT7, KRTDAP, KTN1, LAPTM5, LAT, LBH, LCP1, LDHB, LEF1, LGALS1, LGALS3, LGALS7, LGALS7B, LIMD2, LIMS1, LMNA, LRRFIP1, LSM5, LSP1, LTAP1, LTB, LUC7L2, LY6D, LY6E, LY9, MAL, MAP1LC3B, MAT2A, MAT2B, MCL1, MDH2, MEAF6, MGST3, MIF, MORC3, MRPS33, MT-ND2, MT-ND4, MT-ND6, MT1E, MYADM, MYL6, NDUFA3, NDUFV1, NELL2, NFE2L2, NFKBIA, NINJ1, NINJ2, NKG7, NPM1, NR4A2, NSMCE1, NUCLEOLIN, OXA1L, P4HB, PABPC1, PAG1, PAIP2, PAK2, PASK, PBXIP1, PCBP1, PDAP1, PDCD6, PDE4B, PERP, PFN1, PHB2, PIK3IP1, PIM2, PKM, PLEK, PLP2, PNRC2, POLR2C, POLR2E, POLR2L, PPIA, PPP1CA, PPP1R2, PPP2R1A, PRDM1, PRDX1, PRDX2, PRELID1, PRKACB, PRKCH, PRMT1, PRNP, PSMB10, PSMB9, PSMD7, PSMF1, PTDSS1, PTHLH, PTPN6, RABAC1, RAC1, RAC2, RACK1, RALY, RAP1B, RBBP6, RBM4, RBMX, RBPJ, RCSD1, REL, RGCC, RILPL2, RNASET2, RNF19A, RNPS1, RORA, RPL10A, RPL13, RPL13A, RPL15, RPL23A, RPL3, RPL37A, RPL4, RPL5, RPL7, RPL8, RPN2, RPS18, RPS2, RPS20, RPS25, RPS26, RPS27A, RPS29, RPS4X, RPS4Y1, RPS6, RSL1D1, RSRP1, RTKN2, S100A10, S100A11, S100A2, S100A4, S100A6, S100A7, S100A8, S100A9, SAMSN1, SARAF, SAT1, SCML4, SDHC, SDHD, SEC61B, SELL, SELPLG, SEPTIN1, SEPTIN6, SERP1, SESN3, SFN, SH3BGRL, SH3BGRL3, SHMT2, SIRPG, SKP1, SLC25A6, SLC75A1, SMCHD1, SMDT1, SNRPC, SOD1, SOD2, SPNS1, SRRT, SSBP1, ST13, STK17B, SUSD4, SYNE2, SYTL3, TAF7, TAGAP, TCF7, TENT5C, TERF2IP, TESPA1, TGIF1, THRAP3, TIAM1, TIGIT, TIMP1, TLN1, TMED10, TMED4, TMEM230, TMEM243, TMEM50A, TMSB4X, TNFAIP3, TNFSF8, TOB1, TOX, TPM4, TPR, TRAF3IP3, TRAPPC6A, TRAT1, TSC22D3, TUBB, TXN, TXNIP, UBC, UBE2I, UCP2, UQCRC2, VAMP8, VDAC3, VIM, VPS28, VSIR, WAS, XRCC6, YBX1, ZFP36, ZFP36L2, ZNF331, ZYX

Column: 12943_2021_1419_MOESM10_ESM.xlsx-C3_KC-1-Unnamed_0; 12943_2021_1419_MOESM10_ESM.xlsx-C3_KC-1-Gene
Caption: 6 A, Table 1. T-cell subsets contained generally comparable cell counts in early-stage MF (**9**)  Additional file 10: Table S9
Genes (211): ACTN1, AKR1B10, ANGPTL4, APOE, AQP3, ARPC5L, ATP5F1D, ATP5ME, ATP6V0B, ATP6V0C, BIRC3, C11orf98, CA2, CALML3, CALML5, CD47, CD52, CD59, CDH3, CENPU, CLTB, COXFA4L2, CRIP1, CRYAB, CSNK2B, CST3, CSTB, CTNNBIP1, CTSC, CTSL, CXADR, CXCL10, CXCL11, DDIT4, DDT, DEGS1, DEGS2, DHRS7, DMKN, DSC1, DSC2, DSC3, DSG1, DSP, DUOXA1, DYNLL1, EEF1A1, ELOVL4, EPHB6, EPHX3, FKBP5, FOS, FYB1, GADD45B, GADD45GIP1, GGH, GJA1, GJB2, GLUL, GNB2, GPNMB, GPR15LG, GUK1, H2AX, H4C3, HIGD1A, HLA-B, HLA-DQB1, HMGB2, HNRNPA1, HOXA9, HSP90AA1, HSPA1A, HSPA1B, HSPA5, HSPA6, HSPB1, ICAM1, IER2, IFI44L, IFI6, IFIT1, IFITM1, IGFL1, IL32, IL33, ISG15, ITM2B, IVL, KCNK7, KLK11, KRT10, KRT16, KRT17, KRT2, KRT5, KRT6B, KRT6C, KRTDAP, KTN1, LAMTOR4, LAPTM4A, LGALS3, LGALS7B, LURAP1L, LY6D, LYPD3, MACF1, MAF, MICOS10, MKI67, MMADHC, MPZL2, MRPS6, MT-ATP6, MT-ATP8, MT-CO2, MT-ND3, MT-ND4, MT1E, MT1X, MX1, MYL6, MYO1B, NAA10, NDUFA11, NDUFA13, NDUFB1, NDUFC2, NECTIN4, NEDD8, NELL2, NFKBIA, NMU, NOP53, NUPR1, OAS1, PMP22, PNRC2, POSTN, PPIC, PRELID1, PSMB8, PSMB9, PSME1, RAC1, RNF144B, RPL13A, RPL17, RPL21, RPL3, RPL37, RPL37A, RPL38, RPL4, RPL41, RPS10, RPS17, RPS18, RPS21, RPS25, RPS26, RPS27, RPS29, RPS4Y1, RPS6, RRBP1, S100A2, S100A7, S100A7A, S100A9, SBSN, SDCCAG8, SEC61B, SELENOW, SEPTIN9, SERPINB1, SERPINB13, SERPINB4, SH3BGRL3, SLPI, SPINK5, SPINT2, SPRR1B, STAT1, STEAP4, STMN1, SULT2B1, SYNGR2, TACSTD2, TAGLN, TIMP1, TINCR, TM4SF1, TMED10, TMEM45A, TOB1, TRAPPC5, TSC22D3, TUBA1B, TUBB, TXN, UBE2L6, UBR4, UBXN4, VIM, WARS1, WFDC5, ZC3H12A, ZNG1A, ZNG1E

Column: 12943_2021_1419_MOESM10_ESM.xlsx-C4_TC-3-Unnamed_0; 12943_2021_1419_MOESM10_ESM.xlsx-C4_TC-3-Gene
Caption: 6 A, Table 1. T-cell subsets contained generally comparable cell counts in early-stage MF (**9**)  Additional file 10: Table S9
Genes (541): ABHD14B, ACAP2, ACP1, ACTB, ACTG1, ACTN4, ADGRE5, ADH5, ADI1, ADSL, AHNAK, AHR, AKR1B1, AKR1C3, ALDOA, ANP32A, ANP32B, ANXA1, ANXA11, ANXA5, AP1M1, AP1S1, APEX1, APP, APRT, ARF6, ARHGDIB, ARID5B, ARMC2, ARPC1B, ATF5, ATP2B4, ATP5F1A, ATP5F1B, ATP5F1D, ATP5ME, ATP5MF, ATP5MK, ATP5PD, ATXN7L1, B2M, BACH1, BAIAP3, BATF, BNIP3L, BRK1, BST2, BTF3, BUD23, BUD31, C1GALT1, CALM1, CALML5, CAPG, CAPZB, CARHSP1, CAST, CCDC107, CCDC85B, CCL5, CCM2, CCND3, CCR6, CCR7, CCT8, CD247, CD27, CD37, CD3D, CD3E, CD3G, CD47, CD63, CD69, CD7, CD74, CD79A, CD79B, CD82, CD9, CD96, CDC42EP3, CDC42SE1, CDHR3, CDKN1A, CHCHD2, CIRBP, CKLF, CMPK1, CNBP, CNIH4, CNN2, CNOT7, CORO1A, CORO1B, COTL1, COX6C, CPNE2, CRIP1, CST3, CSTB, CTSB, CTSW, CXCL14, CXCR3, CYBA, DBNL, DDIT4, DDOST, DDX24, DECR1, DEK, DENND2D, DGCR6L, DGKA, DHRS7, DIAPH1, DLD, DMAC1, DMKN, DNPH1, DOCK10, DOK2, DSP, DSTN, DUSP1, DUSP2, DYNLL1, ECH1, EEF1A1, EEF1G, EEF2, EIF3D, EIF3E, EIF3H, EIF3I, EIF3L, EIF4H, EIF5A, ELOB, EMB, EML4, ENO1, EPHX2, ETFB, EVL, EWSR1, FAAP20, FABP5, FAU, FBLN5, FBLN7, FCMR, FKBP5, FLOT1, FLT3LG, FOS, FUS, FYB1, GABARAPL2, GADD45GIP1, GART, GBP5, GCHFR, GET3, GIMAP1, GIMAP2, GIMAP4, GIMAP5, GIMAP6, GIMAP7, GIT2, GLCCI1, GLIPR1, GLUD1, GMFG, GNG13, GNG4, GNLY, GOLGA7, GPI, GPR155, GPSM3, GPX4, GRB2, GSTK1, GSTP1, GTSF1, GUK1, GYPC, GZMA, H1-3, H1-4, H2AZ2, H4C3, HBP1, HCLS1, HCST, HILPDA, HLA-A, HLA-B, HLA-C, HLA-DPA1, HLA-DPB1, HLA-DRA, HLA-DRB1, HLA-E, HLA-F, HMOX2, HNRNPA1, HNRNPC, HNRNPK, HOPX, HSD17B11, HSP90B1, HSPA1B, HSPB1, ICAM3, ID3, IFI27, IFITM3, IFNAR1, IGFL2, IKZF1, IKZF2, IKZF3, IL10RB, IL16, IL2RG, IL32, ILF2, IMPDH2, IQGAP1, ISG15, ITGB1, ITGB2, ITM2B, ITPA, ITPR1, JAK1, JAML, JUND, KCNMA1, KCNN4, KDSR, KIF22, KIR2DL1, KIR2DL3, KIR3DL1, KIR3DL2, KLF6, KLHL42, KLRB1, KRT1, KRT10, KRT14, KRT16, KRT5, KRT6A, KRT7, KRTDAP, KTN1, KXD1, LAPTM5, LAT, LBH, LCP1, LEF1, LGALS1, LGALS3, LGALS7, LGALS7B, LGALS9, LIMD2, LIMS1, LIMS2, LMNA, LPAR6, LRRFIP1, LRRN3, LSM5, LY6D, LY6E, MAD1L1, MAF1, MAL, MALSU1, MAT2A, MAT2B, MBNL1, MBNL2, MCL1, MDH2, METTL8, MGST3, MORC3, MRPL15, MRPS33, MT-ND2, MT-ND4L, MT-ND6, MT1E, MYADM, MYL12B, MZT2B, NBAS, NDE1, NDFIP1, NDUFA3, NDUFAB1, NDUFB1, NDUFB9, NELL2, NFKBIA, NICOL1, NINJ1, NINJ2, NKG7, NOB1, NPM1, NR3C1, NRROS, NSMCE1, NUDT4, NUTF2, OSTF1, P4HB, PABPC1, PAG1, PAGE5, PARP8, PASK, PCBP1, PCMTD1, PCMTD2, PDAP1, PDCD4, PDCD6, PDE4B, PDIA3, PERP, PEX2, PFDN5, PFN1, PHTF2, PIGC, PIM2, PKM, PLEK, PLP2, PMPCB, POLR1F, POLR2C, POLR2E, PPIA, PPM1G, PPP1R2, PRDM1, PRDX1, PRDX2, PRELID1, PRG4, PRKACB, PRKCB, PRMT1, PRNP, PSMB1, PSMB10, PSMB9, PSMC1, PSMC2, PSMD7, PTDSS1, PTHLH, PTPN22, PTPN6, PTPN7, PTPRN2, PTTG1, PUDP, PUF60, QTRT1, RAB11B, RAB37, RAB6A, RABAC1, RAC1, RAC2, RACK1, RALY, RAP1B, RASAL3, RASGRP1, RB1CC1, RBBP6, RBM17, RBM4, RBMS1, RBMX, RBPJ, RCSD1, RGCC, RGS1, RHOC, RILPL2, RNASET2, RNF19A, RNF213, RNPS1, RORA, RPL10, RPL10A, RPL13, RPL15, RPL23A, RPL31, RPL37, RPL37A, RPL4, RPL41, RPL5, RPL7, RPL8, RPS12, RPS15A, RPS19, RPS2, RPS20, RPS24, RPS26, RPS27A, RPS29, RPS4X, RPS4Y1, RSL1D1, RTN4, RUNX3, S100A10, S100A11, S100A14, S100A2, S100A4, S100A6, S100A7, S100A8, S100A9, SAMSN1, SARAF, SCML4, SDF2L1, SDHC, SEC61B, SELENOM, SELL, SEPTIN1, SEPTIN11, SEPTIN6, SEPTIN9, SERPINB4, SESN3, SFN, SH3BGRL, SH3BGRL3, SHMT2, SIRPG, SKP1, SLAMF6, SLC25A5, SLC25A6, SLC75A1, SMCHD1, SMCO4, SMIM19, SNX20, SNX29, SOD1, SON, SPNS1, SQSTM1, SRRT, SRSF4, ST13, ST7, STARD3NL, STK17B, STMP1, STOML2, SUMO3, SUSD4, SYNE2, SYTL3, TAF7, TAGAP, TCF7, TERF2IP, TIAM1, TIGIT, TMED4, TMEM160, TMEM219, TMEM230, TMEM243, TMSB4X, TMX4, TNFAIP8, TNFRSF18, TNFRSF1B, TNFSF10, TNFSF8, TOX, TPM4, TPR, TPT1, TRAF3IP3, TRAPPC6A, TRAT1, TRIB2, TTC39C, TUBA1A, TUBB, TUFM, TXN, TXNIP, UBAC2, UBE2I, UBE2V2, UBL7, UCP2, UQCRB, UQCRC2, VIM, VPS25, VPS28, WAS, WDR1, XBP1, ZFP36, ZFP36L2, ZG16B, ZNF593, ZYX

Column: 12943_2021_1419_MOESM10_ESM.xlsx-C5_DC-1-Unnamed_0; 12943_2021_1419_MOESM10_ESM.xlsx-C5_DC-1-Gene
Caption: 6 A, Table 1. T-cell subsets contained generally comparable cell counts in early-stage MF (**9**)  Additional file 10: Table S9
Genes (598): ABRACL, ACP2, ACP5, ACTB, ADA2, ADAM19, ADISSP, AHCY, AHNAK, AHSA1, AIF1, AIP, AKIRIN2, AKR1A1, ALDH2, ALDOA, AMD1, ANP32A, ANPEP, ANXA2, ANXA4, AOAH, AP1B1, AP2A2, AP2M1, AP2S1, APBB1IP, APEX1, APH1A, APOBEC3A, APRT, ARHGAP4, ARHGAP45, ARHGDIB, ARHGEF10L, ARL5B, ARL6IP4, ARL6IP5, ARPC1B, ARRB2, ASAH1, ATF6, ATG7, ATOX1, ATP5F1A, ATP5F1B, ATP5F1C, ATP5F1D, ATP5IF1, ATP5MC2, ATP5MC3, ATP5PD, ATP6AP1, ATP6AP2, ATP6V0A1, ATP6V0C, ATP6V0D1, ATRAID, AVPI1, BAX, BCAP31, BCKDHA, BCL2A1, BIRC3, BLVRA, BLVRB, BRD2, BSG, BST2, BTK, C1QA, C1QB, C1QC, C1orf162, C3AR1, C5AR1, CALHM6, CALM2, CALM3, CALR, CAPG, CAPZB, CAT, CCDC88A, CCL2, CCL3, CCL3L1, CCL4, CCL4L2, CCL7, CCL8, CCNH, CD14, CD163, CD1C, CD300A, CD300C, CD33, CD36, CD37, CD4, CD48, CD68, CD69, CD74, CD84, CDKN1B, CFL1, CFP, CHLSN, CIAO2A, CIRBP, CKS2, CLEC10A, CLEC12A, CLEC5A, CLTA, CMKLR1, CNBP, CNN2, CNPY3, COMMD9, COMT, COPE, COPZ1, CORO1A, CORO1B, COX5B, COXFA4L3, CPPED1, CPVL, CSF1R, CSK, CTSA, CTSB, CTSC, CTSD, CTSH, CTSL, CTSS, CXCL1, CXCL10, CXCL11, CXCL8, CXCL9, CYBA, CYBB, DAB2, DBI, DBNL, DDAH2, DDIT4, DDOST, DDX5, DEFB1, DHRS4, DMXL2, DNPH1, DOCK2, DOK2, DPYD, DRAM2, DRAP1, DUSP2, DUSP4, DUSP5, ECH1, ECHS1, EEF1A1, EEF1G, EEF2, EID1, EIF3D, EIF3E, EIF3F, EIF3G, EIF3H, EIF3L, EIF4H, EMC4, EML4, EMP1, ENO1, ENPP2, ERP29, ETFB, ETS2, EVI2B, EVL, F13A1, FAU, FBP1, FCGR1A, FCGR3A, FCGRT, FCN1, FGD2, FGL2, FGR, FIBP, FIS1, FKBP5, FLI1, FOLR2, FOXO3, FPR1, FTH1, FTL, FUCA2, FUOM, FXYD5, FYB1, G0S2, G3BP1, GBP1, GBP4, GBP5, GDI2, GFRA2, GHITM, GIMAP4, GIMAP7, GLIPR1, GMFG, GNAQ, GNLY, GNS, GPI, GPR183, GPX4, GRN, GSN, GSTK1, GSTP1, GUSB, GZMB, HBEGF, HCK, HCLS1, HEXA, HIF1A, HIGD2A, HLA-A, HLA-DMA, HLA-DMB, HLA-DPA1, HLA-DPB1, HLA-DQA1, HLA-DQA2, HLA-DQB1, HLA-DRA, HLA-DRB1, HLA-DRB5, HMGN2, HMGN3, HMOX1, HNRNPA1, HSD17B10, HSD17B11, HSP90AB1, HSPA8, HSPE1, IDH2, IDH3G, IER2, IFITM1, IFNGR1, IGBP1, IGFLR1, IL18, IL1A, IL1B, IL1RN, IL2RA, IL3RA, IMP4, IMPDH2, INHBA, IRAK3, ISG15, ISG20, ISOC2, ITGA4, ITGB2, ITM2B, JAK1, JAML, JUND, KDELR1, KRT10, KRT14, KRT16, KRT17, KRT5, KRT6A, KXD1, LAIR1, LAMTOR1, LAMTOR2, LAMTOR4, LCP1, LGALS1, LGALS2, LGALS3BP, LGALS7, LGALS7B, LGALS9, LGMN, LILRB2, LIMD2, LIPA, LMAN2, LRP1, LRPAP1, LRRC25, LSM4, LST1, LTA4H, LTAP1, LY6E, LYST, M6PR, MACROH2A1, MAFB, MAN2B1, MARCHF1, MARCKSL1, MARCO, MAT2A, MCM5, MCUB, MDH1, MDH2, METRNL, MFSD1, MGLL, MGST2, MIF, MIF4GD, MIS18BP1, MLF2, MMP9, MNDA, MPEG1, MPP1, MPV17, MRC1, MRPL40, MRPS5, MS4A4A, MS4A6A, MS4A7, MT-ND4L, MYO5A, NAA38, NACA, NAGK, NCF1, NCF2, NCKAP1L, NDUFA10, NDUFA12, NDUFA3, NDUFB10, NDUFB2, NDUFB5, NDUFS3, NDUFS7, NDUFS8, NDUFV1, NFKBIA, NICOL1, NOP53, NPC2, NPM1, NR1H3, NRROS, OASL, OAZ1, OAZ2, OLA1, OLR1, OS9, OXA1L, PABPC1, PABPC4, PAIP2, PARK7, PARVG, PDCD6, PEA15, PEBP1, PECAM1, PEPD, PERP, PGD, PHB1, PHB2, PHPT1, PILRA, PIN4, PLA2G7, PLD3, PLTP, POLD4, POLR1D, POLR2E, POU2F2, PPCS, PPDPF, PPIA, PPIF, PPP1CA, PPP1CC, PPT1, PRCP, PRDX1, PRDX3, PRDX5, PRELID1, PRKCB, PRMT9, PRR13, PSAP, PSMB10, PSMB2, PSMB6, PSMD13, PSMD6, PSME1, PSMF1, PTGS2, PTPN6, PYCARD, QPCT, RAB7A, RAC1, RACK1, RALY, RASA4, RASSF2, RASSF4, RBMX, RELB, RENBP, REX1BD, RGCC, RGS19, RGS2, RHOA, RHOB, RHOG, RNASE1, RNASE6, RNASET2, RNF130, RNF145, RNF19B, RNH1, RPIA, RPL10A, RPL15, RPL27A, RPL3, RPL39, RPL4, RPL41, RPL5, RPL6, RPL7A, RPLP0, RPLP1, RPLP2, RPS18, RPS19BP1, RPS26, RPS27A, RPS27L, RPS29, RPS3, RPS6, RPS9, RPSA, RSAD2, RSL1D1, RSRP1, S100A10, S100A12, S100A2, S100A6, S100A7, S100A8, SAMHD1, SARAF, SASH3, SCAMP2, SCIMP, SCP2, SDHC, SEC61G, SELENOF, SEPTIN9, SERBP1, SERPINA1, SERPINB9, SERPINF1, SF3A1, SFN, SH2B3, SH3BGRL, SHTN1, SIGLEC1, SLC25A3, SLC25A37, SLC25A5, SLC25A6, SLC2A3, SLC3A2, SLC40A1, SLC44A1, SLC7A7, SMAP2, SMARCC2, SNAP23, SND1, SNRPA, SNRPC, SNRPD3, SNX17, SNX2, SNX29, SNX5, SOCS3, SOD1, SOD2, SPCS1, SPI1, SSBP1, SSR2, SSR3, STAB1, SULT1A1, SUPT4H1, SYNGR2, TALDO1, TBXAS1, TCN2, TGFBI, TIMP1, TKT, TLN1, TLR8, TMED9, TMEM134, TMEM176A, TMEM176B, TMEM179B, TMEM219, TMEM230, TMSB4X, TNFRSF14, TNFSF13, TPD52L2, TPR, TREM1, TSC22D3, TSPAN4, TSPO, TUBA1A, TUBA1B, TUBB, TUBB4B, TUFM, TWF2, TXN, TXN2, UBC, UBE2I, UBXN1, UCP2, UQCRC1, UQCRC2, VAMP8, VCP, VDAC3, VPS28, VPS29, VSIG4, VSIR, WARS1, WAS, WASF2, WASHC2A, WBP1, WBP11, WTAP, ZFP36L1, ZNF593

Column: 12943_2021_1419_MOESM10_ESM.xlsx-C6_FB-1-Unnamed_0; 12943_2021_1419_MOESM10_ESM.xlsx-C6_FB-1-Gene
Caption: 6 A, Table 1. T-cell subsets contained generally comparable cell counts in early-stage MF (**9**)  Additional file 10: Table S9
Genes (659): ABI3BP, ACSL4, ACTB, ACTG1, ADAMTS1, ADAMTS4, ADH1B, ADI1, ADIRF, ADK, ADM, AGTRAP, AHNAK, AHNAK2, AKR1C1, AKR1C2, AKR1C3, ALDOA, ANGPTL1, ANGPTL2, ANPEP, ANXA1, ANXA2, ANXA4, ANXA5, ANXA6, ANXA7, AP2M1, APBB1IP, APCDD1, APPL2, AQP1, AQP3, ARF1, ARHGDIA, ARID5B, ARL1, ARL5A, ARL5B, ARL6IP1, ARL6IP5, ASPN, ATF3, ATP2B4, ATP5F1D, AUP1, B4GALT5, BAG1, BAG2, BCAP31, BCL3, BHLHE40, BRD2, BSG, BTG1, BTG2, C11orf96, C12orf57, C1QTNF1, C1QTNF3, C1R, C1S, C1orf122, C3, CA12, CAB39L, CADM3, CALM1, CALM2, CALM3, CALR, CAPG, CAPN2, CAPZB, CAV1, CAVIN1, CAVIN3, CBR1, CCDC107, CCDC71L, CCL2, CCN5, CCND1, CCNL1, CD109, CD151, CD248, CD276, CD34, CD55, CD63, CD68, CD70, CD74, CD9, CD99, CDA, CDH11, CDH13, CDKN1A, CEBPB, CEBPD, CFB, CFL1, CHCHD10, CILP, CLDN11, CLEC11A, CLEC3B, CLIC1, CLK1, CLU, CNBP, CNN3, CNTN1, COL11A1, COL12A1, COL14A1, COL18A1, COL1A1, COL1A2, COL4A1, COL4A2, COL6A5, COL6A6, COL8A1, COLEC12, COMP, COMT, COX7A1, CPE, CPXM1, CPZ, CRABP2, CREB3, CREB3L1, CREB5, CRIP1, CRIP2, CRLF1, CRTAP, CRYAB, CSNK2B, CSRNP1, CST3, CSTB, CTHRC1, CTSA, CTSB, CTSC, CTSL, CXCL1, CXCL2, CYB5R3, CYBA, CYC1, CYP1B1, CYSTM1, DAD1, DBI, DBN1, DBNDD2, DCN, DCTN2, DDAH2, DDOST, DDX21, DIO2, DKK1, DKK2, DKK3, DLGAP4, DMKN, DNAJB1, DPEP1, DPP4, DPT, DRAP1, DSP, DSTN, DYNLRB1, ECM1, EDNRA, EDNRB, EEA1, EEF1G, EFEMP1, EGR1, EHD2, EIF4A3, ELOVL1, EML4, EMP1, EMP3, ENO1, ENTPD1, EPAS1, ERCC1, ETS2, F2R, F2RL2, F3, FABP3, FABP5, FAM114A1, FAM174C, FAM20A, FAP, FAU, FBLN2, FBLN5, FBN1, FGFBP2, FGL2, FHL1, FHL2, FKBP8, FLNA, FLOT1, FNDC1, FOS, FOSB, FOSL2, FST, FSTL1, FUCA2, FXYD5, G0S2, GABARAP, GADD45A, GALNT15, GALNT16, GAPDH, GBP1, GCSH, GEM, GFRA1, GJA1, GLIPR2, GLUL, GNB2, GNLY, GPCPD1, GPM6B, GPNMB, GPX3, GPX4, GREM1, GRN, GYPC, H3-3B, HAPLN3, HCFC1R1, HES1, HIGD1A, HLA-A, HLA-C, HLA-DPA1, HLA-DPB1, HLA-DRA, HLA-DRB1, HM13, HMGN1, HPGD, HSD3B7, HSP90AA1, HSPA1A, HSPA1B, HSPB6, HSPH1, HTRA3, IAH1, ICAM1, ID1, ID3, IER2, IER3, IFI16, IFI27, IFI27L2, IFI35, IFI44L, IFI6, IFIT1, IFITM1, IFITM3, IFNGR2, IGF1, IGFBP4, IGFBP6, IGFBP7, IL6, ILK, IQGAP1, IRF1, ISG15, ISLR, ITGA5, ITGB1BP1, ITGBL1, ITIH5, ITM2A, ITM2B, ITM2C, JAG1, JAK1, JUNB, KDELR1, KDELR3, KDM6B, KLF4, KLF5, KRT1, KRT10, KRT14, KRT16, KRT17, KRT5, KRT6A, KRTDAP, KTN1, KXD1, LAMA2, LAMTOR1, LDLR, LGALS1, LGALS3, LGALS7, LGALS7B, LIMA1, LIMS2, LMF2, LMNA, LRPAP1, LRRC59, LRRN4CL, LTBR, LUM, LY6D, LY6E, MAFF, MAP1A, MAP1B, MARCKS, MATN4, MCL1, MDH1, MFAP4, MFAP5, MFGE8, MGLL, MGP, MGST1, MGST3, MIDN, MME, MMP14, MMP23B, MMP3, MOXD1, MPG, MPZL1, MRGPRF, MRPL17, MRPS6, MT-ATP6, MT-ATP8, MT-CO1, MT-CO3, MT-ND1, MT-ND3, MT-ND4L, MT1A, MT1M, MT1X, MT2A, MTCH1, MVP, MX1, MX2, MXRA5, MYADM, MYDGF, MYL6, MYL9, MYO1B, MYOF, NAMPT, NAV1, NDUFA11, NDUFA13, NDUFAF3, NDUFAF8, NDUFB1, NDUFC2, NDUFS8, NENF, NFE2L2, NFIC, NFIL3, NFKBIA, NFKBIZ, NR4A1, NR4A2, NR4A3, NRP1, NRP2, NT5E, NTRK2, OAS1, OLFML1, OLFML3, OSR2, OST4, P4HA2, P4HB, PAMR1, PCOLCE2, PCSK1N, PCSK5, PDE4DIP, PDGFRB, PDIA4, PDIA6, PDK4, PDLIM4, PENK, PGAM1, PGRMC1, PHLDA1, PHPT1, PIGT, PIM1, PKM, PLD3, PLIN3, PLP2, PLPP1, PLPP3, PLTP, PMP22, PNRC1, PODN, POLR2E, POLR2L, POSTN, PPDPF, PPL, PPP1CA, PPP1R15A, PPP1R15B, PRDX1, PRDX5, PRELID1, PRELP, PRG4, PROCR, PRSS23, PSAP, PSMB6, PSMC3, PSMC5, PSMD4, PSME1, PTGDS, PTGER3, PTGES, PTGIS, PTK7, PTMA, PTMS, PTN, PTPN2, PTX3, QPCT, RAC1, RAI14, RASD1, RBM17, RCN2, RCN3, REEP5, REL, RELB, REXO2, RGCC, RGS16, RHOA, RHOB, RNASE4, RNASEK, RNH1, ROBO2, RPL10, RPL11, RPL12, RPL13, RPL13A, RPL17, RPL18, RPL18A, RPL22, RPL22L1, RPL23, RPL23A, RPL24, RPL26, RPL30, RPL31, RPL32, RPL34, RPL35A, RPL36A, RPL39, RPL41, RPL5, RPL7, RPLP1, RPLP2, RPN2, RPS10, RPS11, RPS12, RPS13, RPS14, RPS15A, RPS17, RPS19, RPS20, RPS23, RPS24, RPS27A, RPS27L, RPS28, RPS3, RPS3A, RPS4X, RPS5, RPS8, RSU1, RTL8C, RTN3, RUNX1, S100A10, S100A11, S100A13, S100A14, S100A16, S100A2, S100A4, S100A6, S100A7, S100A8, S100A9, SAMHD1, SARAF, SCAMP2, SCARA5, SDHC, SEC13, SELENOS, SEMA3C, SEPTIN9, SERF2, SERPINB6, SERPINE2, SERPINF1, SERPING1, SERPINH1, SERTAD1, SESN3, SET, SF3B4, SFN, SFRP4, SGCA, SH3BGRL3, SH3GL1, SH3PXD2A, SHISA5, SLC16A7, SLC2A3, SLC40A1, SLC4A7, SLC5A3, SLFN5, SLIT3, SOCS3, SOD1, SOD2, SOD3, SOX4, SPARCL1, SPOCK1, SPON2, SQSTM1, SRGN, SRM, SRPX, SRPX2, SSC5D, SSPN, STMN1, SVEP1, TAGLN2, TBCB, TENT5A, TFG, TGFB1I1, TGFBR3, THBS1, THBS2, THBS3, THY1, TIMP3, TMBIM1, TMBIM4, TMED3, TMED9, TMEM109, TMEM179B, TMSB4X, TNFAIP2, TNFAIP3, TNFRSF12A, TNXB, TPM4, TPPP3, TPT1, TSC22D3, TSKU, TSPAN4, TUBA1A, TUBA1B, TUBB, TUBB4B, TUBB6, TWF2, TXNDC15, TXNIP, TYMP, U2AF1, UBE2L6, UGDH, UGP2, VASN, VAT1, VIM, VSIR, WARS1, WDR1, WTAP, YBX3, YIPF3, YWHAB, YWHAQ, ZC3H12A, ZFAND5, ZNHIT1

Column: 12943_2021_1419_MOESM10_ESM.xlsx-C7_DC-2-Unnamed_0; 12943_2021_1419_MOESM10_ESM.xlsx-C7_DC-2-Gene
Caption: 6 A, Table 1. T-cell subsets contained generally comparable cell counts in early-stage MF (**9**)  Additional file 10: Table S9
Genes (368): ABHD12, ACAP2, ACP5, ADA2, ADAM19, ALOX15, ANP32A, ANXA11, AOAH, AP1S2, APBB1IP, APEX1, APOBEC3A, APP, AQP3, ARF6, ARHGAP31, ARHGDIB, ARL4C, ARL5B, ARPC1B, ASAP1, ATF3, ATF5, ATP1B3, ATP5F1A, ATP5F1B, ATP5F1D, AVPI1, BAG1, BASP1, BAZ1A, BCL2A1, BLVRB, C1QA, C1orf162, CALCRL, CALHM6, CAPZB, CAST, CCL2, CD14, CD1C, CD274, CD37, CD3E, CD4, CD47, CD59, CD68, CD69, CD74, CD80, CD83, CD9, CFP, CHCHD10, CLDN1, CLEC10A, CLEC5A, CLIC4, CLTB, CMTM6, CNBP, CNN2, CNPY3, COMT, CORO1A, CORO1B, COTL1, COXFA4L3, CREB5, CRELD2, CRIP1, CSF1R, CSF2RB, CST3, CST7, CSTB, CTSH, CTSS, CX3CR1, CXCL10, CXCL11, CXCL14, CXCL8, CXCL9, CYBA, CYBB, CYC1, DENND1B, DMKN, DOK2, DSP, DST, DUSP2, DUSP4, DUSP5, DYNLL1, EDEM1, EEF1A1, EEF1G, EIF1, EIF3D, EIF3G, EIF3H, EIF3L, EML4, ENO1, ERP29, ETS2, ETV6, EVI2B, FAAP20, FAM110A, FAM174C, FAM177A1, FAU, FBP1, FCGR2B, FCGRT, FGL2, FTL, FYB1, GADD45GIP1, GBP4, GBP5, GIMAP4, GIMAP7, GLS, GMFG, GNB1, GNB2, GNB4, GNLY, GPR137B, GPX4, GRINA, GRN, GSTK1, GUK1, H2AZ2, HAPLN3, HBEGF, HCAR2, HCLS1, HLA-A, HLA-B, HLA-DMA, HLA-DMB, HLA-DOB, HLA-DQA1, HLA-DQA2, HLA-DQB1, HLA-DRB5, HMGA1, HMGN1, HNRNPA1, HNRNPLL, HSD17B11, IDO1, IER5, IFNGR1, IFNGR2, IGFBP7, IL16, IL1RAP, IL1RN, IL4I1, IL7R, IRF1, IRF4, ISG15, ISG20, ITGAX, ITGB2, ITM2B, JAK1, JAK2, JAML, JUND, KDELR2, KDM6B, KLF6, KRAS, KRT1, KRT10, KRT14, KRT16, KRT17, KRT2, KRT5, KRT6A, KRTDAP, KTN1, LACTB, LDHB, LGALS1, LGALS2, LGALS3BP, LGALS7, LGALS7B, LGALS9, LIMD2, LPAR6, LPGAT1, LRRFIP1, LY6D, LY6E, LYN, LYSMD2, MAFB, MAP1LC3B, MAP3K13, MARCKSL1, MARCO, MBD2, MCM5, MCUB, MDH2, MIF, MMP12, MOB3B, MS4A6A, MS4A7, MT-ND1, MT-ND4L, MT2A, MTCH1, MYD88, NAAA, NAMPT, NCF1, NCF4, NDUFA3, NDUFB1, NFAT5, NFE2L2, NFKB1, NFKBIA, NFKBIZ, NICOL1, NINJ1, NOP53, NPC2, NPM1, NR4A3, NRROS, OGFRL1, OXA1L, P3H2, PABPC1, PAK2, PCBP1, PDE4B, PDIA3, PDLIM7, PERP, PFN1, PHLDA2, PID1, PIM1, PIM3, PLAUR, PLD3, POMP, PPDPF, PPIF, PPM1G, PRDM1, PRELID1, PSAP, PSMB8, PSMF1, PTGS2, PTMS, PTPN6, PTPRCAP, PYCARD, RAB11FIP1, RAB31, RAB32, RAB5IF, RAC1, RALA, RB1, RBM17, RELB, RGCC, RNASET2, RNF19B, RPL10A, RPL13A, RPL3, RPL37A, RPL38, RPL4, RPL41, RPS18, RPS26, RPS27, RPS29, RPS4Y1, RRAGC, RTN4, RUNX1, RUNX3, S100A10, S100A11, S100A14, S100A16, S100A2, S100A4, S100A6, S100A7, S100A8, S100A9, SARAF, SAT1, SCAMP2, SCIMP, SDF2L1, SEC61B, SEC61G, SERP1, SERPINA1, SERPINB1, SERPINB4, SERPINB9, SFN, SH3BGRL, SKIL, SLC25A24, SLC25A6, SNX10, SNX3, SOCS1, SOCS3, SOD1, SOD2, SPG21, SPPL2A, SRSF9, SUB1, TACSTD2, THEMIS2, TKT, TMEM176A, TMEM176B, TMSB4X, TPM4, TRAF3IP3, TSC22D3, TSPAN4, TUBA1B, TUBB, TXN, TXNIP, UBE2B, VASH1, VSIG4, VSIR, WAS, XBP1, YWHAH, ZEB2, ZNG1E, ZYX

Column: 12943_2021_1419_MOESM10_ESM.xlsx-C8_KC-2-Unnamed_0; 12943_2021_1419_MOESM10_ESM.xlsx-C8_KC-2-Gene
Caption: 6 A, Table 1. T-cell subsets contained generally comparable cell counts in early-stage MF (**9**)  Additional file 10: Table S9
Genes (226): ACAP2, ACTN1, ADAMTS1, AFG3L2, ANGPTL4, ANXA3, APLP2, APOE, ARPC5L, ATP5F1D, ATP5MC1, BAG1, CA2, CAB39, CALD1, CALML3, CALML5, CCL19, CCL5, CCN1, CCND3, CCR7, CD37, CD3D, CD3E, CD52, CD59, CD63, CKAP4, CLCA2, CLTB, CORO1A, COX6A1, CRIP1, CSNK2B, CSTB, CTSC, CXADR, CXCL10, CXCL11, CXCL9, CYC1, DDT, DDX21, DHRS7, DMKN, DSC2, DSC3, DSP, DYNLL1, DYNLT1, EEF1A1, EGR2, EMP2, FABP5, FAM177A1, FAT1, FGFBP1, FLNB, FOSB, FST, FYB1, GADD45GIP1, GIMAP4, GIMAP7, GJA1, GJB2, GLUL, GMFG, GNB2, GNLY, GPNMB, GPX4, GUK1, H4C3, HIF1A, HIGD1A, HLA-B, HLA-DQB1, HOXA9, HSBP1L1, HSP90AA1, HSP90B1, HSPA1A, HSPA1B, HSPA5, HSPA6, HSPB1, HSPH1, IFITM1, IFNGR2, IGFL1, IL33, ITGA6, ITGAV, ITM2B, KDELR2, KRT1, KRT10, KRT16, KRT17, KRT2, KRT31, KRT6A, KRT6B, KRT6C, KRTDAP, KTN1, LAMC2, LAT, LGALS1, LGALS7, LIMD2, LRRC59, LRRFIP1, LTB, LY6D, MAF, MARCKS, MICOS10, MIF, MMP3, MPZL2, MRPS6, MT-ATP6, MT-CO2, MT-ND1, MT-ND3, MT-ND4, MT1E, MTCH1, MYDGF, MYL6, MYO1B, NAA10, NDRG1, NDUFS5, NDUFS6, NEDD8, NFKBIA, NME1, NME2, NOP53, NRG1, NRP2, OAS1, P3H2, PABPC1, PALLD, PASK, PDIA3, PFN1, PIM2, PLAU, POMP, PRELID1, PTMS, RAC1, REEP5, RPL13A, RPL17, RPL21, RPL3, RPL37, RPL37A, RPL38, RPL4, RPL41, RPS10, RPS17, RPS18, RPS26, RPS27, RPS29, RPS4Y1, RPS6, RPS9, RRBP1, S100A11, S100A2, SBSN, SDC1, SEC61B, SERPINB1, SERPINB3, SERPINB4, SH3BGRL3, SLC39A6, SNX3, SOCS1, SPCS3, SPINK5, SPNS1, SPPL2A, SQLE, SQSTM1, STEAP4, STMP1, SYNGR2, TAGLN, TGFBI, TIMM13, TIMP1, TM4SF1, TMEM45A, TMSB10, TNC, TOB1, TPM1, TPM4, TSC22D3, TUBA1A, TUBA1B, TXN, TYMP, UBC, USP14, WARS1, YBX3, ZC3H12A, ZFP36, ZFP36L2, ZG16B, ZNG1A, ZNG1E, ZYX

Column: 12943_2021_1419_MOESM10_ESM.xlsx-C9_MFB-Unnamed_0; 12943_2021_1419_MOESM10_ESM.xlsx-C9_MFB-Gene
Caption: 6 A, Table 1. T-cell subsets contained generally comparable cell counts in early-stage MF (**9**)  Additional file 10: Table S9
Genes (356): ABTB1, ACAT1, ACTA2, ACTC1, ADAMTS9, ADISSP, ADRA2A, AKAP12, ANAPC16, ANXA4, ANXA6, AP2M1, ARHGAP1, ARL5A, ASAH1, ATP1B3, ATP5F1A, ATP5F1D, ATP5ME, ATRAID, B3GNT2, BAG1, BCAM, BGN, BRK1, BSG, BST2, C11orf96, C1QTNF1, C1R, C1S, CALM2, CALM3, CALR, CASQ2, CAT, CAVIN3, CCL19, CCN1, CCN2, CCND1, CD151, CD74, CD82, CD99, CEBPD, CHCHD10, CLTB, CLU, CNBP, COL4A1, COL4A2, COMT, CORO1B, COTL1, COX4I2, COXFA4L2, CREM, CRIP1, CRIP2, CSRP1, CSRP2, CXCL14, CXCL2, CYB5R3, CYC1, CYCS, CYP4X1, CYSTM1, DCTN2, DDAH2, DDX21, DEPP1, DGCR6L, DMKN, DSP, DSTN, ECRG4, EEF1A1, EEF2, EFHD1, EHD2, EIF2AK2, EIF3F, EIF3G, EIF3H, EIF3L, EIF4A2, EIF4B, ELN, EPHX1, ERP29, ESAM, F10, FABP5, FDFT1, FKBP5, FKBP8, FN1, FOSL2, FOXS1, FRZB, FSTL3, GBP2, GBP4, GNB2, GNLY, GPI, GPNMB, GPRC5C, GSN, GSTK1, GUCY1A1, GUCY1B1, GYPC, H1-0, H4C3, HCFC1R1, HES4, HIBADH, HIF1A, HLA-A, HLA-C, HLA-DPA1, HLA-DRA, HLA-DRB1, HLA-F, HMOX2, HNRNPAB, HRC, HSP90AA1, HSPE1, ID4, IER3, IFI35, IFI44L, IFI6, IFIT1, IFIT3, IFITM1, IGFBP4, IGFBP5, IGFBP6, IGFBP7, IL6, ILK, INHBA, IRF1, ISCU, ISG15, ISLR, ISYNA1, ITGA8, ITIH3, ITIH5, ITM2B, JAK1, JUN, JUND, KCNAB1, KDELR2, KDM6B, KLF4, KRT1, KRT10, KRT14, KRT16, KRT17, KRT5, KRT6A, KRTDAP, KTN1, LAP3, LBH, LDHB, LDOC1, LGALS3, LGALS3BP, LGALS7, LGALS7B, LHFPL6, LMO4, LMOD1, LRP10, LRPAP1, LRRFIP1, LY6D, LY6E, MAFF, MAGED2, MAP2K3, MAP7D3, MAPRE2, MEOX2, MFAP4, MFGE8, MGLL, MGP, MOB2, MOCS1, MPC1, MRGPRF, MT-ATP6, MT-ATP8, MT-CYB, MT-ND1, MT-ND3, MT-ND4L, MT1E, MTCH1, MX1, MYH11, MYL9, NAMPT, NDRG2, NDUFAF8, NENF, NET1, NFE2L2, NFIC, NFIL3, NFKBIA, NFKBIZ, NME1, NNMT, NOP53, NR1D1, NR4A1, NR4A2, NR4A3, NRGN, NRIP2, NT5C3B, OAS1, OAZ2, ODC1, OPTN, OR51E1, PARP9, PCBP1, PCOLCE, PEBP1, PERP, PGAM1, PGAM2, PIGT, PKM, PLAAT4, PLN, POLR2E, PPDPF, PPP2R1A, PRELID1, PRELP, PRMT2, PROCR, PSAP, PSMB8, PSMD4, PSME1, PSMF1, PTK2, PTMS, PTP4A3, RAB11B, RAB1B, RAC1, RAMP1, RASL11A, RBCK1, RBM17, RBP5, REL, RERG, RERGL, RND3, RPL17, RPL21, RPL26, RPL3, RPL41, RPS10, RPS15A, RPS17, RPS29, RRBP1, S100A10, S100A14, S100A2, S100A7, S100A8, S100A9, SARAF, SAT1, SDHA, SELENBP1, SELENOW, SEPTIN4, SERPINB4, SERPINF1, SERPING1, SET, SFN, SGCA, SH3BGRL, SHISA5, SLC25A6, SLC29A1, SLC2A3, SLC66A3, SNCG, SOCS3, SOD3, SORBS2, SPARC, SQSTM1, SRGN, SRM, SRSF5, ST13, STAT1, STX8, SUSD2, TADA3, TAGLN, TECR, TGFB1I1, THBS1, TINAGL1, TM4SF1, TMEM219, TMEM230, TMEM38B, TMSB10, TNFRSF12A, TSC22D1, TSC22D3, TUBA1A, TXNIP, U2AF1, UBA2, UBC, UBD, UBE2L6, UQCRC2, VAMP5, VCAM1, VIM, YBX3, YWHAH, ZBTB16, ZFYVE21, ZNF331, ZNF428, ZNG1E, ZYX
